Paper: PMC7186760
Gene lists read by software from the paper's tables and supplementary files (Rummagene). Names were converted to human gene symbols, whatever the organism studied; row order is not kept.

Column: mmc1.xlsx-4_mutations-Unnamed_3
Genes (516): P2RY8, TGFBR2, NCSTN, HDAC7, FGF14, CARD11, H1-2, ARAF, MAGT1, BIRC3, STAT6, PPOX, WWOX, HDAC1, SETBP1, PCBP1, BARD1, SRP72, CDKN1B, BRCA1, EMSY, EPB42, ATRX, NOTCH2, FOXO1, NIPBL, INTS8, EIF4A1, RAD51B, NHP2, ECT2L, FANCI, AMER1, ID3, NQO1, HSP90AA1, ABCG8, TSC2, IL3, HK1, CRBN, WT1, CDK4, KDM2B, FGF19, PTPRD, PTPN2, MYCL, MITF, SMO, NOTCH1, SMARCD1, SOCS3, PIK3R2, CTCF, FGFR4, CXCR4, TET1, RAD52, PARP1, KMT2E, DUSP2, PIEZO1, TP53, KDM5C, PDS5B, ACTB, APC, ERBB2, PRPF40B, CD22, ETNK1, ATR, CSNK2B, RPA1, MYC, RPS14, BRCA2, KDR, MCL1, CDH1, PAG1, CDKN2C, CKS1B, WDR90, CHEK1, CD36, HMBS, GRIN2A, HIPK2, PALB2, MSH6, ABL1, TCF3, STAP1, EPHA5, PIK3CG, CHD8, CXCR5, RAD51C, EPHB1, MALT1, MGAM, TNFRSF17, MAP2K2, IRF4, XBP1, CUL4A, TINF2, CASP8, MAP3K1, ATP10B, STOM, NF2, ATM, SOX11, CHD3, VHL, TRAF5, PIK3C3, CBL, PPP2R1A, GCLC, SRC, PRKAR1A, BTG1, NOTCH4, MSH3, HGF, DDR2, AURKA, TERT, EPAS1, TP73, SLC4A1, GNA11, IDH1, CCN6, IRS2, SPOP, XPO1, VAV1, S1PR2, GSS, DNM2, KDM5A, ZP4, GNAQ, DIS3, BRAF, PARP4, CD70, RET, MYB, PARP3, APCDD1, SMAD2, IDH2, NOD1, CD274, HDAC4, PAK3, ERBB3, CYP17A1, JAK1, H1-4, STAG2, FECH, HIF1A, FGFR2, BAP1, BCL11B, CCND1, PDCD11, ARFRP1, TSHR, MED12, PARP2, NF1, IGF1, KAT6A, ERBB4, MSN, RNF43, SERP2, PDGFRB, TAF1, EP300, RB1, NT5C2, TNFAIP3, NSD2, TCF4, MTAP, IKZF3, SGK1, BRIP1, PRKCQ, GP1BA, TPMT, KCNH8, REL, ARHGAP26, BCOR, RAD51D, NTRK1, SLC19A2, TP63, DNMT3A, WAS, ESR1, CHD2, H2AC6, UROS, LYST, RASGEF1A, DDX18, SEC23B, SPI1, FGFR1, CD58, NSD1, PTPN6, CAD, FLI1, SH2B3, FRS2, ABL2, EPHA3, RPL5, SDHB, PAX5, TLL2, BRD9, MTOR, CDAN1, RPTOR, EGLN1, TET2, U2AF1, FGF10, FLT3, MGA, TERF2, CD79A, TBX21, NTRK2, MECOM, XIAP, PLCG2, BCL7A, RPS10, ETS1, GNAS, EZH1, TMPRSS6, BCORL1, DTX1, ABCG5, FLCN, DDX3X, BTK, SMC1A, BCL6, MYH9, LMCD1, KIT, BUB1B, NFKBIA, NFE2L2, PKLR, FANCA, FOXP1, ARID2, PC, CTNNB1, BRD4, SPEN, MYO18A, UNC13D, STAG3, ZNF703, MDM4, CACNA2D1, KLHL6, CDC73, CHUK, H2AC17, TCL1A, H2BC11, ALOX12B, CBLB, BRSK1, A4GALT, CREBBP, CCR7, HOXA11, PAK5, NUP98, SMARCA1, STAT5A, POT1, PIM1, RHOA, GATA2, MAPK1, HNF1A, STAG1, KMT2A, ELANE, CDK6, CIITA, SOCS1, PASK, TOP1, MLH1, SMAD4, AURKB, FANCM, CD40LG, JAK3, MEN1, DDX41, BRINP3, PCLO, CHPF2, PEG3, H1-3, DIDO1, AEBP2, GYPC, TPP1, SOX10, MEF2B, MKI67, SOX2, AXIN1, JAK2, TIPARP, CALR, ASXL1, RAD50, FLT1, AR, MYCN, NOTCH3, CTNNA1, BUB1, RAB27A, STAT4, PTPRO, ADA, LRP1B, ANK1, ARID1B, ANKRD11, DAXX, CPO, ZEB1, UROD, GNA12, TRAF3, PDCD1LG2, PBRM1, TUSC3, PDGFRA, FBXW7, KEAP1, BACH1, MEF2C, STAT5B, CPS1, FANCD2, NCOR2, ERG, GSTP1, NUP93, HLA-A, BTLA, FGF7, SF1, PRDM1, NRAS, FAT3, IGF1R, PFKM, PIK3CA, H3C2, STK10, FLYWCH1, BLM, B2M, RAF1, CDC50A, NFKB2, RICTOR, EBF1, GATA3, MPL, MAP3K14, ITK, KDM4C, EZH2, IRF8, DNMT1, PIK3R1, STAT3, NKX2-1, MET, FBXO31, DOT1L, CUX1, H2BC12, FGF4, AXL, BCL2, NCOR1, PIK3C2G, PLCG1, CCT6B, RARA, DUSP9, PHF6, DNMT3B, TNFRSF1B, CDK12, H2AC11, SF3A1, BTG2, IL7R, GPI, SF3B1, ZSWIM4, KMT2C, GID4, ARID1A, SMARCA4, TLX3, CAMK2G, TRRAP, MAP3K6, SMC3, TBL1XR1, FGF3, CDK8, TNFRSF14, TYK2, ALK, FANCE, TRAF2, CDH23, EPHA7, RUNX1, FLT4, ROS1, PRKCB, MN1, MAP3K13, RPL11, CSNK1A1, FANCL, CCND3, LEF1, ASMTL, PRPF8, ASXL3, U2AF2, SETD2, FBXO11, FAF1, WDR17, TYW2, KDM6A, CSMD1, HBG2, INPP4B, RTEL1, UMODL1, ADGRA2, MIB1, PRKDC, AKT2, FAS, SDHA, PTPRT, PMS2, ZNF217, EGFR, TBX3, MDM2, SPTB, FGFR3, G6PD, ABCB1, CSF1R, CD27, MSH2, RELN, CSF3R, YY1AP1, ADK, RUNX1T1, SUZ12, ZMYM3, TSC1, AP3B1, GNA13, ALAD, FANCB, NTRK3, CIC, JARID2, RAD21, LRRK2, PTCH1, FHIT
